Gene lists read by software from the paper's tables and supplementary files (Rummagene). Names were converted to human gene symbols, whatever the organism studied; row order is not kept.

Genes (6): CCL2, CCR3, CCR4, IL17A, IL4, IL5
Column: mmr-14-04-3093.nxml--Gene
Caption: Fisher Scientific, Inc.. The primer sets used in the PCR amplification are presented in **Table II**  Primer sequences and reaction conditions for quantitative polymerase chain reactionβ-actinIL-4IL-5IL-12IFN-γCCR3CCR4Eotaxin-1/CCL11MCP-1IL-17

Paper: PMC5042769
